Paper: PMC8011958
Gene lists read by software from the paper's tables and supplementary files (Rummagene). Names were converted to human gene symbols, whatever the organism studied; row order is not kept.

Column: v1.xml-Table_2-Gene
Genes (36): AKT1, AMER1, APC, ARID1A, ARID2, ASXL1, ATM, ATRX, BCL9, BCOR, BRAF, BRCA2, CDKN1B, ERBB2, FBXW7, GNAS, KDM5C, KDM6A, KMT2C, KMT2D, KRAS, MCAT, MED12, MSH6, MUTYH, NF1, NRAS, PIK3CA, PMS2, PTCH1, PTEN, RNF43, SMAD2, SMAD4, SMARCA4, TP53

Column: v1.xml-Table_2-Unnamed_8
Genes (34): BLM, BRCA1, CCND3, CDC73, CDH1, CDK12, CHEK2, CIC, CREBBP, EP300, ERCC2, FANCC, FANCE, FGFR2, FH, FLCN, HNF1A, IDH1, KMT2A, MAX, MITF, MLH1, MRE11, MTOR, NBN, PALB2, PIK3R1, POT1, PRKDC, RAD50, SETD2, STK11, U2AF1, WRN

Column: v1.xml-Table_3-Gene
Genes (15): APC, ARID1A, BCOR, BRAF, BRCA2, CDH1, ERBB2, FANCA, GNAS, KRAS, MCAT, PIK3CA, RNF43, SMAD4, TP53

Column: v1.xml-Table_3-Unnamed_8
Genes (13): ATM, CDC73, CHEK2, CIC, ERCC2, FBXW7, FGFR2, KDM6A, KMT2D, NF1, SMAD2, SMARCA4, STK11
